Paper: PMC8091817
Gene lists read by software from the paper's tables and supplementary files (Rummagene). Names were converted to human gene symbols, whatever the organism studied; row order is not kept.

Column: FEB4-11-1343-s001.docx-0-Gene
Caption: at a high level at 24 h post‐irradiation (Fig 2F and G and Fig. **S1**)  Table S1. Primer sequences used for qRT‐PCR. Fig. S1.Radiation exposure precipitates cholesterol synthesis through SREBP1/FASN signaling in CRC cells  Click here for additional data file
Genes (5): FASN GAPDH HMGCR SREBF1 SREBF2
